Paper: PMC13808958
Gene lists read by software from the paper's tables and supplementary files (Rummagene). Names were converted to human gene symbols, whatever the organism studied; row order is not kept.

Column: Table2.docx-3-gene
Genes (76): ADH4, ALPG, AMBP, AMH, ANO7, APOH, B3GNT6, CALCA, CALCB, CBLN1, CHGB, COL2A1, CPN1, CST1, CST4, CXCL17, F7, FCGBP, FGA, FGB, FGF20, GALNT8, GDF10, GREP1, GRIN1, H1-3, H1-4, H1-5, H2AC14, H2AC16, H2AC20, H2AC21, H2BC10, H2BC11, H2BC13, H2BC17, H2BC18, H2BC4, H3C1, H3C11, H3C2, H3C3, H4C1, H4C2, H4C4, H4C5, HCN2, HEPHL1, IGFALS, KIF19, KRT23, KRT40, KRT7, LBP, MUC2, MUC5AC, MUC6, NXPH4, OLFM4, ONECUT3, PRR9, PSCA, RAB26, RRAD, SEMG1, SERPINA7, SLC22A31, SMPX, SPINK4, SULT1C4, SYNGR4, TMEM252, TNNT1, UGT2A3, UPK3B, WNT7B
